Paper: PMC13213619 (part 1 of 6)
Source: Rummagene, which extracts columns of genes from supplementary tables. Genes are given as human symbols even where the study used another organism, and not in the table's order.

Column: NIHMS2161455-supplement-MMC2.xlsx-1_All_fractions_HumanDEGs-gene
Genes (2272): MAPKAPK2, RPL27A, GSN, SCAF11, CST3, GPBP1, YWHAE, TFAP2A, GRINA, CDC42EP3, ANP32A, DYNLRB1, FXYD3, STOM, CYTIP, RPLP0, CHMP2B, TMEM14B, PSMD1, CKS2, KRT17, PRPF40A, MPHOSPH8, MYDGF, BRK1, RPS12, SREK1, TUBA1C, FOSB, CBR1, ARFGAP3, RFC1, MACF1, CALCRL, TRMT10C, DDX46, LMNA, TYROBP, SEC61B, EIF3M, NDRG1, ZNF292, GNAS, ITM2B, MT2A, HSPG2, GNAI3, PSAP, HMGN3, LAMA4, CD79B, HNRNPK, VAPA, ARHGAP29, ACADVL, NIFK, DDRGK1, PRDX2, SPRY1, EPAS1, SPART, THOC7, MLPH, MRPL34, MAZ, GRN, MRPL14, UBE2H, TFPI, CPB1, EIF4G1, TMEM14C, RHOB, USP15, EIF1B, CTSH, TPI1, CD37, TBCA, CMPK1, SUPT16H, PA2G4, ATP5MK, COA4, HIGD2A, STX4, RPL37A, PCLAF, CCDC59, NDUFC2, SRPK1, TUBA1A, FAM3C, HNRNPA0, U2SURP, NCBP2, COX5B, MRPL52, LAMP1, EIF3B, MYL12A, MRPS34, CFD, TMEM106C, LSM2, STMN1, CLIC4, RPS3A, BCAP31, NOP56, SERBP1, MSN, KPNA2, TSEN34, DDX39A, ZEB2, TXNL1, METRN, COX7C, NDUFS6, TCP1, SMIM14, PGRMC1, AGR3, PNRC1, RPL37, SBDS, RACK1, GGCT, SOCS3, MARCKSL1, NQO1, NPDC1, SAV1, CD55, EWSR1, DMAC1, SENP6, APRT, PSME2, GNAI2, FAM133B, TRIM44, MAGOHB, COPB2, MYL12B, SFT2D2, CCT5, SSBP1, RAB13, CREM, RNASET2, VMP1, PCSK1N, TSPAN13, MAFG, COL6A2, ID3, NSRP1, TNFAIP2, ATP6AP1, POLR2J, METTL9, CCND1, STK17B, ANXA2, PSMD14, SERINC3, FLNA, TMBIM4, BOD1, PSMD12, CD276, HSP90AB1, DSP, KIF22, DHX9, NAA38, CXCL8, CBX1, PNP, TNFAIP6, MS4A7, SNRNP25, UFM1, SELENOM, ATP5MC1, ZFP36, UBE2A, CCL3, HLA-DRB5, PDCD5, SOX9, RSPO3, EZH2, ELAPOR1, TRMT112, DYNC2I2, PRKAR1A, LSM14A, RWDD1, ARPC5L, LTBR, NDUFB7, CD52, TOMM22, REXO2, DDX5, HDLBP, PSMD11, ABL1, DHRS7, RPS4X, RELA, RTF1, AMD1, BOLA3, SAA2, CIAO2B, AHSA1, TFF1, IL7R, SMC5, LPP, SMAP2, PHF19, MT-ATP6, RNMT, JOSD1, PTTG1, YIF1A, BASP1, RPS7, ARGLU1, NECTIN2, ANKRD10, CTNNA1, NDUFAB1, RBM39, ZCRB1, PIK3IP1, SP100, DRAP1, RAD21, TMEM205, EPC1, EIF4A3, KRT5, ARF4, EIF5, GOLGA4, RPS6, MED10, CDH1, SMC1A, MXRA8, POLR2H, NDUFA3, TRIM47, WFDC2, PKM, RPS29, UQCRH, PSMC5, LAMTOR1, COL4A2, S100A11, IGFBP4, ILF3, ASH1L, PPIA, CTSL, CLDN3, TXN, SPTBN1, CRISPLD2, HLTF, TAF1D, SMCHD1, NDUFA13, GAPDH, PRXL2A, UQCR10, EPCAM, LUZP1, H2AZ1, COL3A1, RPL22, PNISR, ARPC4, PLAT, AIG1, COXFA4, CYBA, ANP32E, BNIP3, CDC42EP1, CFDP1, BZW1, RPS13, RNH1, C2CD4B, UBE2I, PRRX1, ANAPC16, CHCHD10, HLA-B, COPS9, GJA4, HSPE1, TOMM20, PECAM1, GTF3A, TNPO1, WSB1, BPTF, CCDC85B, RAD51AP1, CYSTM1, RALGAPA2, MRPL4, MAGOH, UBA2, RBMS1, RPL26, TUBA4A, ACTR2, EIF4G2, NR2F2, MT-ND3, OAF, UBL5, HBP1, EMP1, SRP72, NACA, NDUFB6, USP14, CPE, CALM1, UBALD2, RHOG, TIMP2, RPL29, LTF, HLA-DQB1, SLC25A5, MZT2B, UQCRFS1, CD46, BLOC1S1, PRNP, RALA, ATXN10, MRTO4, PPP1CA, MRPL13, RBM17, EFNB1, MIF, CXCL16, YWHAZ, PNRC2, PPP2CB, PARP14, SPCS1, EIF5A, DNAJA1, PYURF, ID2, HMGN2, VAMP2, RUNX1, PFDN2, DSTN, UQCR11, SRSF10, ARHGDIA, SF3B5, CTSS, LMAN2, DUSP5, SERPINB1, DPM3, SLC38A1, EBPL, PTPRC, SMS, HSP90B1, G3BP1, MYLK, TXNL4A, RPS8, IL1B, PTGS2, TMOD3, TPD52, MBNL1, CCDC34, LHFPL6, PNKD, NCK1, EPB41L2, CREB5, RABEP1, SMARCA2, WBP11, BRD4, HP1BP3, SEC61G, SEC14L1, TRAPPC1, RPL30, ZC3H15, RPL10, APEX1, MZT2A, TMEM176A, RESF1, PSMB7, CKB, SRRM1, APOD, BRI3, UBE2B, CFLAR, RPS27A, ZFP36L2, TRPS1, ACTA2, ATF4, FKBP3, ACADM, ARID4B, GNB1, RHOQ, ATP5MJ, ATP5PD, MEF2A, KRT8, RSF1, UBA52, COPE, MMP10, PDLIM4, IKZF1, FUBP1, SPARC, CTTN, ENY2, SH3BGRL, TFAM, NDUFA8, UBTD2, MPC2, NUDT1, H3-3A, CHD4, NDUFS8, BRD2, SPOCK2, NFKB1, FBLN1, SH3BGRL3, RHOA, STUB1, EPRS1, EIF1AX, ATP5F1B, CFL1, SEM1, ACTR6, PPA1, STK17A, SYNCRIP, BATF, ITM2A, LDHB, TEX264, TMEM59, ATP5PF, RANBP1, MFGE8, PGF, SLC25A3, PDLIM1, ADIRF, STK4, ADRM1, ADAMTS9, SYF2, HIF1A, CBX5, ZNF207, GFUS, TMEM219, TIMM13, EIF4H, SLIRP, TMED3, YWHAB, DNTTIP2, MDK, PDE4B, CSRP1, MAP3K13, IL1R1, LARP6, RAB10, ROCK1, SUZ12, NDUFA12, MED30, RIPK2, PPP1R2, SYPL1, PTMA, AEBP1, TMEM38B, NDUFA9, ANKRD11, VDAC3, BAG1, JPT1, ARPC1A, PLPP3, MRPL33, TNFAIP8, APP, NTRK2, YBX3, IFI27, POLR2F, GATA3, AKR1C1, SNRPA1, MKI67, YWHAH, MCL1, ISG20, RPS19, APLP2, PDZK1IP1, MAP3K4, KPNA4, NENF, TNFRSF12A, NEU1, CDKN1A, UBE2K, OSTC, IGFBP2, BAX, UBE2V2, FASN, HACD3, RNF130, SERPINH1, IFRD2, RGS10, COX14, TMEM9, CLTA, TAGLN, TIMM8B, TMEM255B, COX17, BIRC5, ELOC, RNF114, RPL27, CPNE3, CDC42SE2, MPZL1, NME1, CCDC88A, EID1, BCL2A1, ZNF326, SUMO1, MT-CYB, MYL9, LAPTM4B, PPM1G, CSDE1, NSD3, GABARAPL2, SERP1, EEF1D, DNAJC3, DMKN, HMGA1, S100A4, XRCC6, TM4SF18, RIF1, COX5A, RPL23, CALU, PSMA4, TNIP1, SASH1, SELENOW, ATP5IF1, ARL6IP1, SMIM22, RPS15A, SUB1, EIF3K, PTGES3, ATP5F1E, GCC2, UXT, BANK1, DKK3, ESAM, ECT2, CACYBP, CDV3, TSHZ2, CD200, SPINT1, HM13, PLK2, TACSTD2, PSMB4, SAMSN1, PSMB1, MANF, MAD2L1, CCDC167, NR4A2, NDUFA10, GHITM, RPLP1, CHCHD2, RBBP7, PRDX3, CAPZA1, GNG11, RBPMS, RPL13A, MRPL18, RAB5C, IL2RG, HSP90AA1, CHMP4B, UBE2J1, SEPHS2, RPL7L1, BLVRB, SPCS3, ACTL6A, YPEL5, GSTO1, NSA2, RCN1, SERPINE2, UBE2E1, MT-ND4L, SLC25A4, SYAP1, DUSP23, MCM7, SVIL, UBE2D2, ANAPC11, UBE2T, ELOB, FCGRT, SLC43A3, NDUFB5, PAWR, SMIM10L1, BTG2, RPLP2, RERG, SEC31A, HNRNPA2B1, CTSZ, PPP2R1A, EIF4A2, JUP, TUFM, LUC7L, CORO1A, TSPAN1, JUNB, CCNL1, LRRFIP2, RPS18, MLF2, FSTL1, SERF2, MAPK6, ARL3, SSR4, SERPINF1, H3-3B, CHMP2A, AUP1, PTTG1IP, SOX4, EIF4B, DYNC1I2, PTMS, DDX18, ATP5F1C, POLR1D, RPL24, ADM, RPL11, AFDN, ITGA2, OST4, AFAP1L1, CD2, COX7A2, NFKB2, DERL3, SUGT1, RNF19A, MTHFD2, HCST, NDUFS5, MGST2, IRF2BP2, METRNL, RPS20, CSNK1A1, HAGH, KDM5A, CCDC47, OAZ1, TUBA1B, ZNF385D, PSMD2, MSH6, H4C3, PSMD3, RAB11FIP1, CCT3, CHI3L1, SNX9, SUCLG1, NUDCD2, HTRA1, RPS27, ANGPT2, SDF4, DNAJC9, NFIB, UBE2Z, MRPL15, WASF2, SON, RNF213, DSE, CALR, UQCRQ, COMMD6, CEBPD, FILIP1L, NDUFB10, LYZ, RAP1B, NAPA, ETV6, CRIP2, MAP4K4, CHRAC1, SYCP2, LSM3, MIDN, NUDC, AP2S1, PAK2, BTG1, ECI1, TFRC, HTATSF1, PIM3, PSMA3, SRSF5, ATP6V1C1, C1R, CLIC1, CAV1, CAPN2, KTN1, MCM3, CTSK, OCIAD1, RELB, NUDT5, CD164, MFAP4, CCDC124, PARP1, NDUFV1, RAB9A, SAT1, SEPHS1, SSR2, PHC2, RPS23, LIMS1, COL18A1, IRF8, PDXK, ZNF706, SNX3, TGFB1, RPL39, VIM, ATP1A1, RPL35A, NAP1L1, UACA, TBC1D15, HLA-DRB1, TMEM160, ATP6V0B, NR2F6, ETS2, FGF7, SCP2, LAMTOR2, NDUFAF3, NDUFS3, HERPUD1, PRELID1, RNASEH2C, RPL7A, TMED9, TNIP2, QSOX1, ELF1, CAV2, TKT, MRPS6, SLC1A5, ARL6IP4, TIMM10, LDLR, KLF9, MEDAG, PDIA6, YES1, TCIM, TBL1XR1, MAGEF1, PARK7, EIF4E, ACTN1, DUSP4, RAB34, TIMMDC1, RSRC1, POLE3, SLPI, HOOK2, FTH1, PPP2R5C, PRMT2, TGIF1, TMCO1, BHLHE40, MT-ND5, PSMD7, PDCD4, KRT19, ODC1, CLDND1, HLA-E, GNG2, LEPROTL1, SNRPD3, SHMT2, TSTD1, LMAN1, LSM5, ETFB, CSNK2A1, LTB, FCER1G, UBE2Q1, PPP1R10, MGST1, NARS1, LAMTOR5, ASPM, NASP, MBD2, PLA2G4C, HLA-DPB1, TANK, CEBPZ, ZC3HAV1, AHNAK, NOP53, ACAP1, ACSL3, UBXN4, MOB1A, DYNLT1, PKIB, PSMG1, COX4I1, NCBP2AS2, RPL15, TMED4, CLDN7, HLA-DMB, CIRBP, MX1, PAXX, PEA15, NDUFB3, MRFAP1, MIS18A, DRC9, NDUFB9, SH3BP5, DCN, GADD45GIP1, IDH2, SAT2, MGP, AKAP9, HCLS1, N4BP2L2, VDAC1, PXDN, FABP5, UQCRB, FADS3, HSPH1, COMMD4, SDF2L1, SRSF4, PYCR1, ABCF1, SLC39A14, JAG1, ICAM3, RPL36, WTAP, PRDX4, DUSP2, RASD1, FCGR2A, DENR, PGK1, ATRAID, ID1, SOD2, RPL18A, MTCH2, EIF1, PSMC3, TMEM54, UCHL5, RPS21, MT-CO1, NDUFB11, UPF3A, SMC3, F3, RPL36AL, IDI1, MCAM, LCP1, MT-ND6, NHERF2, HNRNPH1, RND3, TFF3, GBE1, GTF3C6, TINAGL1, CD81, VAMP8, COX7A2L, MTDH, PSMC4, NFKBID, CAPZB, RPL8, MAF1, CCNB2, JTB, SFN, FOXA1, PSMC1, UBB, SLTM, RPL38, GLRX3, CENPM, TAP1, S100A13, MYO10, YPEL2, PRDX5, EIF3L, FBXO2, MS4A1, HNRNPR, ICAM1, CLDN4, DBI, MRPS7, SERPING1, GPR183, LAMB1, MRPL20, RPL18, RABAC1, PLAUR, CCT2, PAIP1, LY6K, NDUFAF2, MDH2, C3, TNFRSF13C, PFKL, FGFR1, FOSL2, MDH1, LITAF, TPR, SARAF, INSIG1, ASPH, UAP1, GADD45A, NDUFA5, HADHB, METTL26, SUMO3, IRF1, SGO1, POLR2L, TPT1, TUBB4B, TOP2A, NUPR1, MAFB, NAMPT, HNRNPD, RPL5, LST1, CENPF, LAPTM4A, BANF1, SNRNP70, SH3GLB1, LDHA, SRI, TIMP1, ATP6V1G1, TAC1, MRPL47, TOMM40, LGMN, WDR43, BEX3, DOCK9, HNRNPA3, GGH, PEBP1, CISD1, SELENOF, MRPS21, HLA-DRA, MMP2, COX6A1, RPS14, IER5, RRBP1, RSL24D1, KHDRBS1, IFT57, H1-2, SRSF2, PDIA3, LRP2, SNRPD2, TCEAL4, EFHD2, LSM7, TMA7, RPL12, ANXA3, SDCBP, NANS, ESRP1, TFG, HMGB2, SELENOH, PMP22, MMP7, CDK1, PDPN, PAICS, PIGT, CD9, SURF4, SLC39A6, CDKN1C, SREBF1, DKC1, TMEM230, HNRNPU, TSPYL2, SDC4, PAFAH1B3, ADAR, FNDC3B, RPL4, KITLG, IDS, EVA1B, AKR7A2, IQGAP1, VPS29, HNRNPDL, RAB11A, ALYREF, SRPX, TBCB, OGFRL1, CXCL12, TSPAN3, DRAM1, COA6, SMIM3, NDUFS2, DECR1, COPS2, SMIM26, SYNGR2, TMBIM6, PRPF38B, ATP5PB, PTS, SLC38A2, RGS2, DDIT4, TYMP, GEM, TM4SF1, PITPNB, GUK1, EEF2, ERP29, CHMP5, KDELR2, TCEA1, SEC11C, ANXA7, UQCC3, PSMB5, SF3B2, LUM, ZNF593, MACROH2A1, ZEB1, GSPT1, TMEM18, DUT, COX6C, MRPS33, C1QBP, TUBB, DNAJB1, FBL, ACTN4, FAM241A, URI1, TBC1D1, TMED5, ARF1, CYP1B1, PSIP1, SOX18, ADGRL4, WIPI1, AIMP1, GYPC, BCAM, MTPN, DAZAP2, LYPLA1, ENO1, CD74, RAD23B, ID4, CD69, MAP2K3, LAGE3, MAP1B, CLMP, CTBP2, UBE2L3, LGALS3, RBBP6, SEZ6L2, NDUFC1, PLEKHO1, DERL1, DCTN3, WIPF1, ZNF638, TCEAL9, MORF4L2, PHLDA1, RAD23A, CD3G, SLC39A7, TIMM17A, JAK1, MRPS26, TNFRSF18, SF1, AXL, CAMTA1, MAGED2, PMVK, NIT2, DNAJC19, CBX3, RARRES2, SRM, TGFB1I1, PDLIM5, H2AZ2, FNBP1L, RCN2, PTGDS, AKR1B1, MT1X, HMOX1, ATAD2, DNMT1, CREG1, ZBTB38, MT-CO2, CNBP, HES4, CXCL1, UBXN1, CHD7, MLF1, MARCKS, HLA-DPA1, LAMC1, PHIP, GIPC1, CD47, ATP6V1F, ROMO1, RTN3, SWAP70, SLC39A1, CCNI, SDHC, KCNE4, RPS10, LGALS1, GAMT, ANXA1, NID1, TPM3, AIF1, CCN2, ZG16B, RAB1A, AKAP12, MEF2C, RAB18, MYADM, FKBP2, PPP4C, ATP5F1A, MICOS10, WDR1, CHID1, LY9, VEGFA, CISD3, EIF3D, NFKBIA, USP34, ADAMTS4, PDAP1, HSBP1, CYB5A, UBC, IER3, EIF3G, PHGDH, CAPNS1, ZNHIT1, NFIX, CAMLG, AURKAIP1, DEGS1, TNFRSF14, LSP1, SDHD, LY6E, SRSF9, HLA-F, HLA-C, SPARCL1, CKLF, RTN4, MRPL32, TAGLN2, RPS5, HLA-DMA, KRT15, CUTA, PGAM1, ANKRD30A, ST13, ETS1, SERPINE1, SRGN, ITGB2, PLEK, SIVA1, NUCKS1, AGR2, NKTR, ADD3, PTEN, RPL17, CCDC50, MRPS5, RPL3, IL6, SRSF7, ZNF428, MMP14, CSRP2, CAPRIN1, IRX2, OAT, NUCLEOLIN, RPS3, LAPTM5, SPHK1, MSI2, STAU1, ATP5MF, VGLL4, ECHS1, RTF2, AKAP13, USP1, MGAT4B, RSL1D1, RBPJ, ADH5, GLS, FYB1, LAMTOR4, SMC4, YME1L1, UBE2S, TYMS, SPTAN1, CD63, TMEM141, CIB1, HIPK2, SERPINA1, DNAJC1, MAST4, HINT1, SELENOP, CXCR4, MS4A6A, HPRT1, ASAH1, UBE2M, PRP4K, CD151, UFD1, AHCTF1, SRSF11, ANXA5, ARL4C, RNF181, MRPL41, PPIB, CWC15, DCUN1D5, RPS24, STAT3, RBMX, S100A10, GPAA1, DNAJC8, RPL19, RBM25, ITGB8, UBE2C, TMEM238, GTPBP4, SET, NAXE, FNBP4, ACTB, NCOA7, CSNK2B, UBE2R2, ERLEC1, APPL1, STRAP, TSC22D1, UFC1, SLC52A2, KRT14, PDGFRL, MT1E, DPP7, CXCL3, COL1A1, ARID5A, CAST, RPL28, NFE2L2, IMP4, BTF3, MRPL54, SNRPB, FAM107B, NR3C1, MYO6, ARHGDIB, PLPP2, DDX21, CDC123, DEK, DNAJB6, MAL2, TASOR2, RPS11, ABRACL, CAPG, STIP1, CNN3, COL6A3, SCCPDH, PPP1R12A, ISCU, AKR1A1, TIE1, H2AX, PTP4A2, PABPC1, ADI1, LRRC59, MED28, FERMT2, JCHAIN, SNRPE, ARPC1B, RPS15, BOD1L1, KMT2A, ARSG, HTATIP2, MRPS12, MRPL51, APH1A, CD7, TMPO, COX20, CMC2, GNG5, COL4A1, ALKBH7, RALY, SNW1, PHPT1, PCNA, ADAMTS1, RRP1, TUBB2B, RPL13, EIF3A, PFN1, RPL7, TNFRSF1A, NDUFB2, RBM3, RHOV, PSMB3, MGAT1, ITPRIP, PUM3, PIK3R1, TMEM123, SPAG9, CD93, EDF1, AHCYL1, FKBP1A, PCMT1, MRPS16, RRAGA, PRDX1, NFKBIZ, DNAJB9, PRRC2C, GABARAPL1, DNAJC21, GNB2, CTNNB1, EIF3J, TMEM165, KIF23, RPL36A, PDGFRA, TCF4, RUNX3, MRPS15, LSM4, TOP2B, ELF3, S100A14, CD83, PTPN7, PLS3, LMO4, PNN, SOD1, C1S, YBX1, RAB7A, CENPX, TIPRL, LIMA1, NBL1, SLC2A3, PRSS23, PKIG, RPS28, IL3RA, G3BP2, YWHAQ, BTG3, SH3KBP1, GDI2, PSMB8, RPL9, RAC2, MAML2, SRSF3, GTF2I, MZB1, CCT8, TAF7, NRP2, CSNK1E, EMP3, RPL14, UCP2, ATP1B1, PERP, FUS, TMEM259, CNOT6L, RPN1, SSR3, NIPSNAP2, EIF4A1, PCBP1, ACKR3, CCL2, EFNA1, CRIM1, EMILIN1, CMSS1, PHF20L1, SH3PXD2B, TECR, GPC1, RALGPS2, PHLDA2, EIF3E, ZWINT, RSRP1, CENPU, LUC7L3, CHCHD3, MYCBP2, TXNIP, CALM3, PSMB2, SF3B1, COL17A1, CD99, KDM7A, DAB2, GADD45B, GLRX5, SFRP2, TRAM1, ATF3, BRIX1, HSPD1, TSC22D3, UBE2N, GMFG, LRRFIP1, NDUFA11, CHMP1B, TALDO1, MRPL11, NME4, PLP2, BCLAF1, KLF4, CSTB, NTS, DDX17, SERINC2, PGP, HINT2, TRA2A, COL1A2, NINJ1, SERINC1, PSMD4, EIF3F, SLC4A7, A4GALT, GPSM3, RAI14, IMPDH2, SERPINB9, POLR2K, CD48, CRABP2, ENSA, MYC, CHD2, CMAS, NME3, EIF2S1, ZFP36L1, PLCG2, TCF25, S100A1, SNU13, COX7B, ACTG1, CDC37, PHB2, PRDM2, DDX24, RPL32, NPC2, CYC1, SF3B6, MAP3K8, HLA-DQA1, TXNDC17, NDUFA1, FTL, ERH, TWIST1, EIF5B, EML4, HADHA, SLC2A4RG, CYP1A1, ADAM15, BUD23, NDUFB8, PDGFA, MT-ND1, UGCG, SLC7A2, NUCB2, CRYAB, PLEKHM2, RPS27L, VPS28, TMEM50A, RPSA, NOP10, CDK4, ANKRD28, PPP1R14B, IFI16, TNFAIP3, APOE, TK1, EIF6, NUSAP1, DAD1, SLBP, FYTTD1, FOS, CANX, FDPS, AAMP, SYNE2, EEF1A1, ANKRD12, SNRPB2, PRDX6, PFN2, MRPS30, COL5A2, PCDH1, XBP1, RASIP1, UQCC2, SPON2, GCLM, XPO1, KRT18, RUVBL1, AHI1, SNRPC, SCAND1, MXRA7, TATDN1, PFDN5, HSPA8, FYN, STMP1, CDC42EP5, MAP1LC3B, FAM50A, SRP9, RAC1, TMED2, PSMA7, RGS1, CAP1, LHFPL2, COMTD1, CCT6A, CALD1, S100A6, SERTAD1, EHF, IGFBP7, REL, IFRD1, CD24, MRPL9, SPI1, IRX1, RAB25, ZBTB20, ARPC5, SINHCAF, DAP3, TRIR, POLR2I, MCM4, DST, GLO1, PSMA1, TMEM176B, RPS25, ARID5B, HMGN1, HMGB3, EIF4EBP1, EZR, HSPA1A, QKI, HNRNPC, HSPB1, SNRPF, BSG, XRCC5, USP16, UBE2D3, LEPROT, IFITM2, UGDH, MYL6, RPL41, ARPC3, HNRNPA1, RBM8A, PGM3, RPS16, HNRNPF, RPL23A, FKBP4, CHIC2, MLEC, ANGPTL4, FXYD5, GCSH, CMTM6, CPNE1, NDUFV2, CYB5R3, STARD10, ATP5MG, PPP1R15A, GSTP1, ATP5PO, PGLS, CD79A, TRA2B, RPL21, RB1CC1, MT-ND2, NFIC, COTL1, DYNLL1, RAB2A, NUF2, CAPN1, WDR83OS, KRT10, EIF2AK2, GNL3, CD68, BACE2, MYH9, VASN, RPL10A, ATP5F1D, EVL, TAX1BP1, JUND, RPA3, ATP6AP2, ATRX, NPY1R, ILK, SPINT2, JUN, DYNLT3, SAR1A, IER2, BRD7, GOLM1, STC1, NFIL3, RPL34, FIS1, PHB1, GABRP, DDX3X, ARF5, SSTR2, SELENOS, FUNDC2, GMPS, CLU, NFKBIB, NAP1L4, FXYD1, GRB2, SSRP1, CYCS, GLUL, SLC3A2, RPL31, VCP, SMAD1, PDK4, EBNA1BP2, SNRPG, CENPW, HELLS, COX8A, FOXO3, SLC25A6, SSB, IFITM3, RHEB, MRPL36, PCBD1, PTPN12, CAPZA2, MRPL12, LRP10, TIMCC, PRMT1, LRP1, COPA, COPZ1, ROCK2, B2M, PMAIP1, ARL6IP5, RSRC2, BCL6B, SMDT1, THBS2, SUMO2, PSMA2, FOSL1, ISG15, TMSB4X, PLXDC1, LBH, CDC5L, TCEAL3, COPS6, NDUFB4, CTSB, MGMT, DNPH1, HMGB1, RAN, PPP1CB, MIEN1, STOML2, CRIP1, NEDD8, PCNP, OLFML3, BICC1, BNIP3L, SFPQ, TXNRD1, KRTCAP3, AKT1, RNF149, HNRNPM, BST2, MRPS25, TSPO, COQ10B, CCT4, CTSD, KLF2, AFF4, SRP14, ATOX1, SRGAP1, RHOC, IL6ST, KRT6B, NOL7, PMEPA1, FAU, AP2M1, MAPRE1, KPNB1, SAA1, REEP5, SLC25A37, UPP1, TMEM183A, ESR1, KAZN, TRIM28, TIMP3, CALM2, HES1, NHP2, HSPA9, RPS2, GPI, PCBP2, NUTF2, HGF, MTCH1, BAZ1A, MT-ND4, GOLGB1, CKS1B, PCOLCE, GRAMD1A, CD59, VCAN, EDNRB, PTBP1, IFNGR1, KLF6, TMEM134, OLA1, PTPRF, MAP3K20, MGST3, H1-10, EIF2S3, VPS4B, RBX1, CCDC80, TXN2, SEC11A, TTC3, NMB, CDKN2A, YY1, NFIA, RALBP1, BCL7C, MRPL3, MMP3, P4HB, VDAC2, SAMD4B, NAA50, CLNS1A, FXR1, ATP1B3, FNDC3A, DYNC1H1, ABL2, ACBD3, PLIN2, TPM4, ZFAND5, RPN2, DHX36, TERF2IP, ARF6, EEF1B2, NOVA1, CD3D, CEBPB, PPIG, COL6A1, HLA-A, WNK1, CNOT2, CNIH4, ALCAM, SQLE, PSMD8, EGR1, PNPLA8, RPS9, EMP2, WAC, ZNF22, AHCY, PSMC6, WEE1, NAA20, SPCS2, RPL6, RHOH, MRPL57, COX6B1, LGALS3BP, FNBP1, RNPS1, IL32, ANP32B, MGLL, CD2AP, PIN1, TAPBP, RDX, EIF3I, SAP18, TIPARP, CARHSP1, SEC62, SELENOK, TARS1, PDGFRB, FLT1, GTF2A2, TLN1, OCIAD2, LRPAP1, TMEM258, MAP4, CDC42, BUB3, THRAP3, RAB21, TLE5, SSNA1, NDUFA2, CITED4, RNF7, SEC61A1, POLR2G, SQSTM1, FKBP8, TPM2, GPATCH4, LIMD2, AK2, KDM6B, KDSR, CLK1, METAP2, COPS8, GJC1, DPY30, TPBG, GINS2, DCTPP1, VKORC1, HNRNPH3, CAVIN1, AP2B1, SMC2, MT-ATP8, EIF2S2, CREB3L2, DSC2, KMT2E, HSD17B10, TOMM7, ACAT1, NNMT, OPTN, SFRP1, NOP58, TOP1, FKBP11, RPL39L, PSMA5, DUSP1, MT1A, ATP13A3, TWIST2, GMNN, CSF2RA, TPX2, IRAK2, PAPOLA, ACTR3, PID1, PAIP2, NDUFB1, NR4A1, MRPL17, DDT, ANKLE2, DCXR, HSPA5, FBXO32, RPS26, KRT7, CCNH, EIF3H, RBBP8, SUSD6, IFT25, ILF2, MRPL21, RPS19BP1, RPL35, GAS6, MT-CO3, COMT, H2AJ, HIVEP2, PSMB9, RGCC, ECE1, TPM1, MIS18BP1, TUBB6, ARPC2, SERPINB6, F2RL3, FNIP1, MESD, PRKG1, HSPA1B, RPL22L1, ITGA5, YTHDC1, NDUFAF8, GRHPR, PIP, EPS8, WWTR1, CLDN5, ZRANB2, ATP5MC2, FN1, ITGB1, LAP3, FHL2, SOX17, TMED10, POMP, CD3E, POLR2B, SRRM2, PDCD6, DTYMK, PPDPF, POLD2, BIRC3, ZHX1, IGF1, CAMK2N1, POLR2E, RTRAF, NONO, HDGF, CLTB, PSMB6, LSM8, MORF4L1, RER1, HNRNPAB, CLEC2B, KDELR1, MAP2K2, CYRIB, LSR, S100A16, CCT7, ATP6V0E1, TMSB10, SGK1, CXCL2, PSME1, PRKDC, BUD31, ATP5ME, DCAF13, PDCD10, CLEC2D, MAFF, HEBP2, BTF3L4, LRPPRC, MEIS2, BAD, SKP1, PSMD13, AZGP1, ZFHX3, SSU72, LAMB3, CD44, AAK1, ATP5MC3, TM9SF3, PUF60, RILPL2, COPRS, PTGES, TGOLN2, PRSS8, NDUFA6, SNX2, KRTCAP2, ACP1, SNRPD1, CD53, KIF5B, SRP19, CCN1, ACTG2, NPM1, TMEM147, GPX4

Column: NIHMS2161455-supplement-MMC2.xlsx-3_Human_CD4_lineage_DEGs-gene
Genes (1439): ASXL1, HSPD1, NCOA7, HP1BP3, CD6, TMF1, CCDC12, RNMT, RAB5IF, PSMB1, PRDX5, VAMP8, CD81, CD27, GLCCI1, HNRNPDL, EIF2S2, SYNE2, CEMIP2, COMMD6, TAF10, SSU72, SAMSN1, CTSC, EPC1, SCAF11, STMN1, DNTTIP2, DDX39B, NDUFB7, CCL5, RPL22L1, PTMS, ATP5ME, PSME2, RPL9, NUCB2, H2AZ1, RHBDD2, NSA2, SAT1, DDX5, MAP3K2, OST4, HSP90AB1, SON, CD84, ACOT9, BRD1, MPHOSPH8, PLIN2, UBE2A, MRPL57, CSTB, FKBP8, CARHSP1, DDX21, UBE2D2, SERTAD1, MYL12B, SARAF, SLC25A5, JUND, PPP1R15B, RPS23, RPL10, CHCHD10, SH3BGRL3, DUT, CRYBG1, HNRNPH3, FKBP1A, EIF5B, COX8A, RPS19, GYPC, SP110, RPL28, TBCA, HLA-C, EID1, UQCR11, MORF4L1, SELENOK, PTPRA, TBC1D10C, WIPF1, HSBP1, TMEM14B, LGALS3, ZBTB1, DDX17, SUPT5H, JPT1, CDC42, SEPTIN7, MZT2B, MGST3, ARL6IP5, HIGD2A, CHD2, RPL36A, SEC61B, VPS28, ITGB1, PPM1G, SLC16A1, ANAPC11, ARLN, CSNK1A1, BLOC1S1, CACYBP, PRDM2, RPS28, TAX1BP1, PPA1, RER1, PTPRC, CCR4, SAP18, MRPS6, UBE2H, VIM, PARP1, IFRD1, MKI67, AP2M1, NOP53, UBA52, YWHAB, COPS9, YME1L1, SPOCK2, HLA-B, CTNNAL1, TBC1D4, EIF3H, UBALD2, DNAJB1, CAPG, SLC3A2, EIF1, TAGAP, TMBIM6, BCAS2, FXR1, SEC11C, EIF3K, IL32, ANAPC16, SQSTM1, SLC38A2, ARID1B, GABARAP, SSBP1, UBE2L3, STAT3, AHSA1, CD52, CIRBP, LMNA, GZMB, FOSB, GALNT1, CD96, FRMD4B, POLR2L, RPL27, DDX46, XAF1, RNF181, LCP1, LYST, APOL6, RPL4, UBXN1, SNX3, SOCS1, IQGAP2, STAT5A, SNRPF, PRF1, CKLF, TNFAIP3, SLC25A3, IL6ST, SRSF10, NDFIP1, PET100, FKBP4, ACTR3, RTF1, OAZ1, ATP5MG, LAT2, MX1, H2AZ2, ZNF292, CHCHD1, ARHGDIA, FUS, DAD1, CCDC59, LEPROTL1, ATP5PD, KDM2A, AGFG1, RSL24D1, ASH1L, EIF3I, CDK2AP2, SF3B6, GNLY, SMG1, TRAPPC1, SKAP1, H1-10, NUCLEOLIN, WNK1, CD55, PBXIP1, NPM1, CYTIP, PPP1CA, SESN3, NMB, ATP6V1F, GSTO1, ACTN4, WSB1, S100A6, BAZ1A, GLS, RPS24, UBB, BATF, HNRNPA2B1, SH3GLB1, RGS10, TRA2B, RPL6, SP100, CD3G, CFLAR, PRDX2, ANXA6, S100A4, CUL3, PSMB6, DHRS7, SAMD9, RPS29, SUB1, GSTP1, CHST12, RYBP, NFE2L2, ATP5MC3, GNAI3, TNRC6B, N4BP2L2, PAK2, FOXP3, NDUFB2, MIF, PNRC2, GBP5, ATP2B1, TOB2, CD53, SRSF3, P4HB, HTATIP2, ATRAID, RABAC1, PKM, SELENOW, CDC42SE2, GOLGA4, SEC62, HSPA4, CCT4, ITGAL, ACAP1, TMEM123, DYNLL1, CCDC6, HSPA1B, LAG3, SLBP, LSM5, RPS5, PTP4A2, MICOS10, AHI1, PSMD8, RBM4, WDR83OS, RPL7A, BCL2, LDHA, PHTF2, AKIRIN2, IFI35, TRIM8, NAP1L4, NDUFB10, LAT, SBDS, CSGALNACT2, RPS27, PRKAR1A, DEK, CD4, EIF3G, CALM2, ATP5F1E, SLC9A9, DUSP16, PIK3IP1, TSC22D3, UFC1, HSPH1, OASL, RPL21, DDX18, ATP5MK, COX6A1, CLIC1, MSI2, NEU1, B2M, CKS1B, RNPS1, CYCS, NASP, TMPO, SLC38A1, PPCS, KHDRBS1, KMT2E, DDT, CENPC, SMAP2, SYF2, AKIRIN1, EIF3E, DHX36, NDUFC1, ERH, UCP2, ARPC1B, WTAP, POLR2A, COX14, RBM3, RSBN1, MT-ATP8, RPS26, RPLP1, DDX3X, HMGN1, ISG15, HNRNPH1, RHOA, CCSER2, EIF4G2, HSPA9, HNRNPAB, TRA2A, RPL5, TPT1, HSPB1, SMCHD1, RPL15, SYNGR2, EML4, GNB1, ICA1, CYTH1, RELB, SLFN5, RGCC, IFI16, EIF1B, TNFRSF18, ITK, RPS4X, CCDC107, EZR, PARK7, JUNB, ISG20, ARPC4, RPL23A, RIOK3, SELENOT, SNRPD1, H4C3, NDUFB11, SNRPG, SRI, ALOX5AP, TUBA1B, LAMTOR5, CREM, SRRM2, MT-ND4L, RPS25, LSP1, CLDND1, NOP58, PRDM1, RBM8A, FAM177A1, PPP1CB, PSMA7, TYMP, SNRPD3, PFDN2, RSL1D1, TLK1, PAG1, IL16, TNFRSF4, SERBP1, CD2, HMGB2, EIF3M, TMBIM4, PPP1R12A, GPX4, RPL37A, CTSB, IKZF3, RPS16, CEBPZ, ARID5B, SNAP23, EIF3L, RALA, S100A7, PDCD1, ATF4, EVI2B, TXNDC17, CD164, MSN, ELOB, TRAF3IP3, HOPX, KMT2A, RPS7, BDP1, CIB1, CAP1, CD69, GTF2B, HNRNPC, MBP, PRKCH, NUFIP2, ARHGDIB, USP15, RBM38, CD63, MXD4, SF3B2, IFI44L, UBE2K, MZT2A, LRRFIP1, FTH1, TBCB, SMC5, CNIH1, SMS, APBB1IP, RPS9, PAXX, DUSP5, SPATS2L, ZBTB38, OPTN, SLA2, NUSAP1, PGK1, TPM3, TUT4, JOSD1, KDM6B, RILPL2, DEDD2, ABRACL, HSPA5, FAM3C, ARF6, TAP1, HNRNPK, ARL6IP4, PNRC1, RPL36, NDUFB4, GUK1, MAP1LC3B, BST2, STRAP, GCC2, SPAG9, CDC37, MRFAP1, RPS14, ARPC5, DNPH1, SRSF4, GZMH, RTN4, ARL6IP1, CBX3, H1-3, BCLAF1, TOMM20, RPL14, ADGRE5, PLAAT4, PPP4R2, CCNH, LAYN, POLR2G, EIF2AK2, CHN1, RPS6, RPL37, REX1BD, GPBP1, CALM3, SMDT1, SERPINH1, VMP1, SLC5A3, HBP1, YWHAZ, CNOT6L, TSHZ2, HLA-DQA1, TSPO, ZC3H7A, RNASET2, RAB11FIP1, GADD45B, SNRPN, SMC3, MBD2, IL10RA, YY1, OXNAD1, RNF19A, MCL1, RBPJ, CCNI, MACF1, SRSF6, IL2RG, CHCHD2, EIF4A1, PPP1R18, VAMP5, PTGES3, STK17A, RTRAF, RPS15A, ARPP19, LBH, CSNK1G3, CD40LG, PBX4, HSPA8, CD99, BSG, ZNHIT1, ATP5MJ, EIF5, MRPL33, PFN1, CHMP4A, NOP10, UHRF2, FTL, MAP3K1, PPP1CC, HLA-DPA1, TMED9, SLC2A3, LCP2, ATP5MF, FAM133B, ZC3H15, SERINC1, SET, DYNLT1, PIM3, ELF1, CKS2, DGKA, IFITM1, PDCD6, HLA-DQB1, VCP, CD44, MAGOH, GIMAP4, FABP5, CASP4, JAK1, TLE5, TPM4, GZMM, SEC14L1, MOB4, RSRP1, SPCS1, NIBAN1, DUSP1, TLN1, GLRX, FAU, COX7B, SERP1, RTKN2, BIRC3, CLTA, GADD45GIP1, HLA-A, PAFAH1B1, USP47, PSAP, RPL36AL, HLA-E, RB1CC1, DYNC1I2, GMFG, BTN3A2, CDV3, TPI1, PSME1, GBP1, BRK1, HLA-DRA, KRT10, PPP1R2, PRRC2C, RBMX, COXFA4, PHACTR2, STIP1, PAIP2, RPL23, FKBP5, KIF5B, DIAPH1, HIF1A, ANP32E, SMARCA5, EMB, NUDC, LCK, HCST, MOB1A, ENO1, PLP2, PCNA, NDUFA13, RNF145, SCGB2A2, MT-CO2, ANKRD44, ANXA7, NR4A2, MT-CYB, AP2S1, PTPN22, COX4I1, IFI44, MIS18BP1, SNX6, CYBA, BTG3, WBP11, RPL12, CD3E, CD28, MT2A, CD74, RWDD1, CCT6A, RGS1, NEDD8, ABHD3, DDIT4, EIF3A, SRGN, TGFB1, EIF1AX, PCLAF, CAPZA1, RBIS, DCD, UPP1, RPS15, TOB1, GPSM3, GADD45A, SPCS2, ATM, CCDC186, TMEM50A, PSMA4, TERF2IP, CALR, PHLDA1, ICOS, SNRPD2, PTMA, FAM89B, SH3BGRL, SRGAP3, RPL24, PRPF40A, DUSP10, IFI27L2, RPL22, BRD4, PSMD7, CARD16, ANKRD11, PSMB4, NSD3, NDUFA3, RPL11, TOMM6, MYCBP2, BAG3, RAD21, NDUFA11, COX7A2, PSMA6, VDAC2, FOXO1, HNRNPLL, SIAH2, ZRANB2, MORF4L2, SLC7A5, SAMHD1, RPL19, DHX9, UXT, SSR2, SLTM, RACK1, RAC1, ZMAT2, RPS21, HSPE1, DDX24, PTPN1, MUCL1, CFL1, C12orf57, HMGN3, SUMO2, ARL4C, REL, CTSW, CD37, POMP, IFI6, OCIAD1, CRIP1, SRP9, ANXA1, MAF, BTG2, ADAR, TMEM243, TUBB, NACA, FAS, RAB21, ZC3H12D, NFKB1, RPS20, CD46, DNAJC8, MTDH, CLEC2D, HNRNPA3, TUBA4A, CIAO2B, MRPL51, GK, CD7, YWHAQ, CCDC85B, BTG1, TYMS, APOBEC3C, KAT6B, TAF1D, LAPTM5, SRRM1, COX6C, NDUFS8, SLA, YPEL5, TCP1, ENSA, SRSF5, RAB8B, FMNL1, PNISR, SKP1, RPL17, TSTD1, RORA, ANP32B, TRIR, CASP8, PCBP2, EIF4H, RPS13, TAGLN2, HMGB1, ARPC5L, RPL18A, HNRNPD, HSP90B1, EIF4A2, MACROH2A1, RPL26, RPL30, TUBB4B, GOLGB1, RAP1B, CD82, S100A10, DNAJA2, SELENOF, UBE2B, PPP2CA, EEF1A1, FAM107B, FNBP1, IFNG, ETS1, HCLS1, CSK, GALM, RAC2, PNN, RPS11, SCAND1, CCT2, PTGER4, ZFP36L2, RPSA, RPL39, UBL5, KLRD1, CSNK2B, UBXN4, POLR1D, SEMA4D, EIF2S3, CD247, ATXN1, NAP1L1, RPL10A, MED10, C11orf58, IRF2BP2, PAPOLA, IQGAP1, CAST, PFDN5, GNAI2, MIER1, ATRX, PRDX1, SNRPB, METRNL, ATP5PF, HIBCH, REEP5, DOK2, CHD4, DNAJB6, ELL2, SAMD9L, EPSTI1, XRCC6, BPTF, ACIN1, EEF1B2, TOX2, BBLN, VAMP2, ARHGAP9, SELENOH, PSMB3, KRTCAP2, IER5, RSBN1L, CSDE1, SOD1, ROCK1, CD48, NUCKS1, GNAS, TNFSF10, GPN1, SIT1, CLK1, PTTG1, PHPT1, EIF5A, LY6E, ZEB2, RNASEK, VAPA, ZEB1, TGOLN2, USP12, STK4, FYN, CXCR6, RBM25, SUMO1, SETD2, CXCR4, IER2, STAT5B, EIF4A3, N4BP1, EDF1, UGP2, UBE2I, NDUFB8, PTPN7, ZFAND2A, EVL, IL7R, SAFB2, RPL18, UBE2S, ISCU, AURKAIP1, TP53BP2, DUSP4, IK, IFI27, SRSF7, YWHAE, RPL35, PLCG2, ATP5PO, COX17, CORO1B, CHORDC1, ZNF706, SH2D2A, ATP1B3, NR3C1, SRSF9, ANXA5, LDHB, GSPT1, RAP1A, CST7, SYTL3, RPL35A, RPLP0, TRMT112, GTF3A, CCT5, UBE2D3, USF2, ACTR2, CXCR3, PHF3, UQCRQ, GAPDH, MAP2K2, FNBP4, CHD1, ANXA2, ATP5PB, ETFB, APOBEC3G, CDC42SE1, CYRIB, ITPR1, ATP5F1A, LSM7, STAM, LGALS1, RCAN3, MRPL20, PSMA1, PRR13, CAPZB, MECP2, MT-ND3, HINT1, COX6B1, ODF2L, LTB, DYNLRB1, CDKN1B, TCF7, ISCA1, AFF4, MT-ATP6, SRP19, XBP1, VDAC1, SRP14, STAT1, PCBP1, KTN1, SEC61G, ITGB2, WDR1, ARHGEF1, MYL12A, COPE, FIS1, TXNRD1, NICOL1, MT-ND2, COX5B, VPS13C, RUNX3, UBE2L6, DCP2, ENY2, RAB2A, ATP6V1G1, PEBP1, CLNS1A, STAT4, IVNS1ABP, H3-3B, PPIA, ILF3, NCOR1, IFITM2, AAK1, CLEC2B, AKAP9, PRDX6, S100A11, RHEB, FYB1, GRB2, BACH1, KPNA4, PSMD4, WAC, KPNA2, PRP4K, BCL11B, SNX9, DNAJA4, CUTA, NDUFAB1, HLA-F, SEPTIN6, ATP5F1B, NOL7, AKAP13, MRPL18, RAB27A, PDIA6, CCNL1, PPDPF, RPL31, H2AX, ABHD17A, RPL3, SMIM26, TNFRSF1B, MKNK2, HNRNPM, TTC3, ODC1, DNAJA1, PSMB9, IDI1, NME2, SFPQ, TPR, SMC4, TC2N, RPL38, DNAJC7, TMEM258, ARPC2, PCM1, PRELID1, EMP3, ELOC, ITM2A, PELI1, RBX1, LAMTOR1, EIF3J, ADD3, C19orf53, U2SURP, TRAM1, DOCK8, AHNAK, RANBP2, PDIA3, FGFR1OP2, EEF2, RPL8, DBI, RBBP6, ARPC3, HIKESHI, WASF2, NOP56, ACTG1, APRT, GABARAPL1, IKZF2, ATP5F1C, NDUFS5, KRAS, KLRB1, JMJD1C, RBM39, RALGAPA1, NT5C3A, CCL3, TMA7, HSPA1A, MBNL1, MYH9, HNRNPA0, THRAP3, TCEA1, RPL7, SF1, TOP1, SMCO4, TFRC, G3BP2, TMSB10, UBE2N, ARGLU1, HNRNPR, BICDL1, TRIM22, NFKBIA, NAMPT, NINJ1, COTL1, RPS3, LSM3, PSMA5, ATP6V0E1, JUN, POLR2K, MT-ND4, STK17B, GIMAP7, NABP1, NDUFA6, ATP5MC2, AIP, LIMS1, CWC15, ZC3HAV1, ACTB, UQCR10, HMGN2, ETF1, CCND2, RPLP2, ST13, RSRC2, ATP5F1D, TALDO1, DDX6, SF3B1, YBX1, DYNC1H1, HNRNPA1, IER5L, EEF1D, PIM2, SNRPE, PSIP1, ARID4B, CTLA4, KANSL1, NDUFV2, COX5A, STAG2, CD3D, TMSB4X, HNRNPF, ANKRD12, IRF1, NKTR, CNST, SDCBP, MT-ND1, SUGT1, SLC4A7, PRNP, BZW1, CORO1A, DUSP2, EIF4B, ATP5IF1, SOCS3, CALM1, RPS3A, RHOG, GZMA, XRCC5, PDE4D, PSMC5, GPRIN3, CCT8, BANF1, PSMB2, G3BP1, DRAP1, SNRPB2, RESF1, CCT3, ZNF207, BUD31, SMARCA2, PPP1R15A, NUDT1, TNFRSF9, MT-CO3, NDUFA12, IRF7, ATP2A2, MT-ND6, IDS, TRAT1, TCF25, ICAM3, RPL41, ECH1, HSPA6, RPL29, TOMM7, ANP32A, RANGAP1, HNRNPU, GNG2, EFHD2, PRPF38B, PA2G4, SH3KBP1, PIK3R1, JMY, FLNA, RPA3, ZNF331, RPS12, GHITM, PGM2L1, TAPBP, SPCS3, NDUFC2, HLA-DPB1, TAF7, NDUFA2, CXCL13, BRD2, IL2RB, SURF4, TANK, RPS27L, PABPC1, RPS17, NDUFA1, PPP4R3A, CELF2, MYL6, LMAN2, UQCRH, HLA-DRB1, ARAP2, SF3B5, SRSF11, SIRPG, SRSF2, LAMTOR4, OGA, SIRAL2, ZFAND5, HNRNPUL1, TSPAN14, MRPS21, RPL32, PMAIP1, FOXP1, PPIB, BOD1L1, LITAF, CHMP2A, EIF3D, OCIAD2, RPL34, TIPARP, MRPL41, LUC7L3, NDUFB3, OSBPL8, RANBP1, UQCRB, SLC25A6, ROMO1, NDUFB1, TSPYL2, SPTAN1, RAN, ZFP36L1, RPL13A, ST8SIA1, LIMD2, ZNRF1, CHURC1, SIVA1, ATP6AP2, PPP2R5C, SEM1, MT-ND5, RPS18, ID2, DNAJB4, CNBP, GSTK1, FOS, MT-CO1, SH2D1A, LSM4, BTF3, GNG5, TENT5C, SEC11A, ANKRD10, RHOH, H3-3A, MALT1, PPP1R10, PSMB8, PSMA2, GALNT2, TMEM256, TXN, ATP6V0C, TXNIP, KLF2, RPS10, FXYD5, SERPINB1, SERPINB9, SSR4, GBP2, PPIG, RPS27A, UBC, RGS2, SERF2, CYLD, LSM8, COX7C, ORMDL1, HSP90AA1, DAZAP2, CCL4, ITSN2, ERP29, RPL13, TMEM59, ERN1, MTCH1, NDUFS6, RPL27A, CREBRF, JTB, PSMA3, SNU13, KLF6, IL2RA, RNF213, TUBA1A, TOX, EIF3F, NKG7, YPEL3, RNF7, ZFP36, TIGIT, CTSD, KLRC2, RPS2, IKZF1, TMCO1, RPS8, PDCD4, HERPUD1, TNFAIP8, SFXN1, PGAM1, NIPBL, YTHDC1, SYAP1, APLP2, NUCB1, ARF1, EEF1G, OTULIN, BUB3, AMD1, ITM2B, PIN1
